Paper: PMC8586996
Gene lists read by software from the paper's tables and supplementary files (Rummagene). Names were converted to human gene symbols, whatever the organism studied; row order is not kept.

Column: molecules-26-06660.nxml--Targets
Caption: as previously reported [64,65]. Primers were designed using online software and are listed in **Table 2**  Primers used in this study (mouse species)iNOSTNF-αIL-6COX-2MMP-2MMP-9IFN-βGAPDH
Genes (5): MMP9, GAPDH, MMP2, PTGS2, IL6
